Paper: PMC6499833 (part 4 of 5)
Source: Rummagene, which extracts columns of genes from supplementary tables. Genes are given as human symbols even where the study used another organism, and not in the table's order.

Column: 42003_2019_391_MOESM12_ESM.xlsx-MISO_low_dose_pathways-gene_name
Caption: the BP significantly affected in high concentrations of drugs (Supplementary Fig. 10, Supplementary Data **9**)  Supplementary Data 9
Genes (636): ABCC5, ABI1, ABL2, ACAD9, ACADVL, ACIN1, ACOT8, ADARB1, ADGRG1, AFTPH, AKAP9, AKT2, ALDOA, ALKBH4, ALPK1, ALS2, AMD1, ANXA8, AP1G2, AP4B1, APOBEC3C, APP, ARAP1, ARHGAP10, ARHGAP12, ARHGAP17, ARHGAP21, ARHGAP4, ARHGDIA, ARHGEF28, ASB6, ASB9, ASCC3, ASNS, ATAD2B, ATAT1, ATF7, ATG13, ATG16L2, ATG3, ATG4D, ATP1B3, ATR, ATXN2, ATXN2L, AUP1, AURKAIP1, AURKB, B3GNT2, BAG1, BAG2, BCAP29, BCAR1, BCCIP, BCL7C, BCORL1, BCR, BFAR, BICD2, BLOC1S6, BOK, BOP1, BPTF, BRAT1, BRD8, BRWD1, BTG3, BTN3A2, BTRC, C6orf89, CABLES2, CALCOCO1, CALU, CANX, CAPN10, CARS2, CASP8, CAST, CBFA2T3, CC2D1A, CCDC88A, CCN1, CCN2, CCNB2, CCNL1, CCT2, CD44, CD46, CDCA3, CDK4, CDKAL1, CDKN2B, CELF1, CENPA, CENPT, CEP126, CEP164, CEP43, CEP63, CEP83, CFLAR, CGGBP1, CHCHD4, CHD1, CHD2, CHD3, CHKB, CHTF8, CHUK, CIAO3, CIRBP, CKAP2, CNOT1, CNOT10, CNOT8, CNTRL, COA1, COL8A1, COPRS, COPS5, CORIN, CPNE1, CREBBP, CREBZF, CSNK1D, CSNK1E, CSTF3, CUL3, CUL9, CUX1, CXXC1, DAGLB, DAP3, DBF4B, DCAF1, DCN, DCTN4, DDHD2, DDIAS, DDIT4, DDR1, DDX17, DDX39A, DDX39B, DDX5, DHX15, DHX33, DICER1, DIDO1, DIP2A, DIXDC1, DKK3, DNAAF2, DNAAF5, DNHD1, DNM2, DNPEP, DPCD, DPP8, DPYD, DPYSL3, DST, DTD1, DUS2, DUT, DYNC1H1, ECI2, EDC4, EDNRA, EEF1A1, EEF1D, EHMT1, EIF2B5, EIF3B, EIF4A2, EIF4B, EIF4E2, EIF4G2, ENOSF1, ENOX1, EP400, EPAS1, EPS15, ERBB2, ERBIN, ERMP1, ERRFI1, ESRP1, EXO1, EXOC3, EXOSC2, EXTL2, EZH1, F3, FAM13A, FANCM, FASTKD4, FBXL22, FBXL3, FBXL4, FBXO21, FBXO3, FBXO7, FBXO9, FBXW5, FEM1B, FGFR2, FIP1L1, FKBP8, FNTA, FNTB, FOXP4, FRAS1, FYRD1, FZD6, GAK, GBA2, GDE1, GIPC1, GLMP, GLS, GNAO1, GNAS, GNL3, GNS, GOSR2, GPAA1, GPS2, GRSF1, GSDMD, GSDME, GTF2H2, GTF2H2C_2, GTSE1, GUF1, GUK1, GYG1, HACE1, HAT1, HAX1, HBS1L, HDAC5, HDAC8, HECTD2, HERC4, HIPK3, HNRNPC, HNRNPD, HNRNPDL, HNRNPH1, HNRNPK, HNRNPUL1, HOOK2, HP1BP3, HRAS, HTRA3, HYAL2, IARS1, IGHMBP2, IL1RAP, ILF3, INO80E, INTS10, INTS4, INTS6, IRAK1, IREB2, IRF3, IST1, ITGB4, IVNS1ABP, JARID2, KANK1, KAT5, KDM6A, KDM6B, KIAA1217, KIDINS220, KIF1B, KIF1C, KIF23, KIF9, KIFC2, KLC1, KLHL12, KLHL21, KLHL24, KLHL8, KRT8, LAMP1, LAMP2, LARP1, LARP6, LDAH, LIPE, LMO7, LONP1, LRPPRC, LRRFIP2, LSM14A, LSS, LUC7L, MACF1, MAGI1, MAGI3, MAGOHB, MAN2C1, MAP1B, MAP3K14, MAP7, MAP7D1, MARCHF8, MCM2, MCM3AP, MCM8, ME1, MED24, METTL15, MFN2, MICALL2, MIS12, MKI67, MMP17, MOK, MON1A, MORF4L1, MOSPD1, MOV10, MPHOSPH8, MRI1, MRPS34, MRPS6, MTA2, MTFP1, MTMR3, MUTYH, MYBL1, MYO1E, N4BP1, NAA25, NAA60, NADK, NADSYN1, NASP, NAV1, NBN, NBPF3, NCK2, NCKIPSD, NCOA1, NCOR1, NEFH, NF1, NFIC, NIPBL, NMT1, NOP16, NOP2, NR1H2, NR4A1, NSD2, NSUN5, NUF2, NUP37, NUP98, OS9, P3H1, PABPC1, PABPC4, PAM, PAPOLA, PAQR3, PARD3, PARP2, PASK, PAXBP1, PBRM1, PCF11, PCM1, PCNP, PDCD2, PDE4D, PDS5A, PER1, PFN2, PHB1, PHLDB2, PHYKPL, PIDD1, PIF1, PIGT, PILRB, PINX1, PITPNM1, PLAGL1, PLCB1, PLEKHM1, PLOD2, PML, POFUT2, POFUT3, POLDIP3, POLI, POLL, POLR1C, POLR1H, PORCN, PPARD, PPCS, PPM1A, PPM1B, PPM1G, PPP1CC, PPP1R13B, PPP2R2B, PPP2R5C, PRC1, PREPL, PRP4K, PRPF6, PSD4, PSMA1, PSMD8, PTBP1, PTK7, PTPN3, PTPRF, PTRH2, PTTG1IP, QDPR, QTRT2, RAB11FIP5, RAB24, RAB9A, RABL6, RACK1, RALGAPB, RASA1, RBBP5, RBM26, RBM4B, RC3H2, RCC1, RCN1, RCOR3, RECK, RECQL, REPIN1, RFC5, RFX5, RHBDD1, RHOT1, RIC1, RIC8A, RILPL2, RNF121, RNF213, RNF216, RNH1, ROR2, RPL10A, RPL13, RPL22L1, RPL3, RPL4, RPS27A, RPS9, RPSA, RTEL1, RWDD3, SBNO2, SCO2, SCOC, SCRN1, SCRN3, SCYL2, SDF2, SEC22C, SEC31A, SELENOS, SEPTIN10, SEPTIN6, SEPTIN9, SET, SETDB1, SFI1, SGMS1, SGSM2, SGSM3, SH3BP4, SH3BP5, SHROOM3, SLAIN2, SLC22A17, SLC25A12, SLC25A28, SLC25A3, SLC25A39, SLC25A40, SLC29A1, SLC35B1, SLC35H1, SLC39A3, SLC75A1, SLC7A6, SLC8B1, SLK, SLX4, SMARCA4, SMC4, SMDT1, SMNDC1, SMPD4, SMPDL3A, SMURF2, SNX7, SOCS4, SOD2, SOX7, SPHK1, SPHK2, SPTBN1, SREBF1, SRP19, SRSF11, SRSF2, SRSF5, SSR2, SSU72, STAT3, STAU1, STK25, STRN3, STS, STX2, STXBP4, SUGP1, SUPT7L, SYMPK, SYNCRIP, SYT17, TACC3, TAF11, TAF1C, TBC1D25, TBC1D8B, TBL2, TCEAL4, TCF3, TCF7L2, TCIRG1, TFRC, TGIF1, TGM2, THAP7, THEM4, THRAP3, TMED5, TMEM126B, TMEM259, TNC, TNFAIP2, TNFRSF19, TOR1A, TP53, TPCN1, TRA2A, TRABD2A, TRAPPC2L, TRERF1, TRIM11, TRIM16, TRMU, TRPT1, TSC1, TSC22D4, TSR3, TTC3, TUBA1A, TUBGCP6, TXNL4A, TYMP, TYSND1, UBC, UBE2D3, UBE2G1, UBE2O, UBE4B, UBR4, UBR5, UBXN1, UBXN4, UCHL5, UFD1, ULK3, UPP1, USP19, USP22, USP25, USP35, USP47, USP48, UTP4, VAC14, VAV3, VCPKMT, VLDLR, VPS13B, VPS13C, VPS54, WBP2, WDR19, WDR76, WDR77, WDTC1, WIPI2, WIZ, WLS, WNK2, WNT5A, WWOX, WWP2, XPNPEP3, YARS1, YIPF5, ZBTB21, ZDHHC17, ZDHHC9, ZFAND5, ZFYVE19, ZGPAT, ZNF202, ZNF205, ZNF263, ZNF655, ZNHIT1

Column: 42003_2019_391_MOESM12_ESM.xlsx-NMD_upreg_ratio_pathways-gene_name
Caption: the BP significantly affected in high concentrations of drugs (Supplementary Fig. 10, Supplementary Data **9**)  Supplementary Data 9
Genes (568): AARSD1, AASDHPPT, ABCD4, ABRAXAS1, ACHE, ACOT8, ACSBG2, ACSF3, ACTR3, ADA, ADARB1, ADAT1, AGK, AK1, ALKBH1, ALMS1, ALPK1, AP2B1, AP3S2, APOBEC3C, AQR, ARFRP1, ARK2C, ARL6, ASB1, ASB13, ASB16, ASF1B, ASTE1, ATF2, ATG10, ATG12, ATG4A, ATG9A, ATP2B4, ATR, ATXN2, ATXN2L, AURKB, BAG1, BANP, BBS1, BBS2, BCL2L11, BCLAF1, BDH2, BICD1, BIRC5, BRCA2, BRD4, BRD9, BRMS1L, BRSK2, BTBD1, CACNA1A, CALM1, CAND1, CAV1, CBLL1, CBR4, CCDC40, CCDC88C, CCNB1IP1, CCNDBP1, CCNE2, CCNL2, CCNO, CCNT2, CCPG1, CCT5, CDAN1, CDC14B, CDC27, CDK10, CDK18, CDK7, CEP162, CEP192, CETN3, CFL2, CGRRF1, CHORDC1, CHTF8, CINP, CLASRP, CLK1, CLK4, CLNS1A, COPS7B, COQ2, COQ7, COX11, COX18, CSNK1E, CSPP1, CSTF3, CTC1, CUL5, CUTC, DBF4, DBF4B, DCP2, DDX19A, DDX52, DDX56, DECR1, DEPDC5, DFFB, DHPS, DHX30, DIABLO, DIS3, DNAAF4, DNAJC10, DNAJC5, DNAJC7, DPAGT1, DUS3L, DUS4L, DYNC2LI1, DZIP3, E2F6, EDEM3, EEF1AKMT2, EEF2KMT, EIF3J, EIF4A2, EIF6, ELAPOR1, EMD, EME1, EME2, EPS8, ESCO1, ESRP2, EXOSC8, EXOSC9, FAAP24, FAM76B, FAM86B1, FANCA, FANCD2, FASN, FBF1, FBXO4, FECH, FLOT2, FNTA, FURIN, FUZ, FYRD1, FYTTD1, GABARAPL1, GADD45B, GATAD2A, GATC, GCDH, GCSH, GEMIN2, GLRB, GLS2, GNL3, GORASP1, GRIK5, GSK3A, GTF2H2C, GTF2H3, GTF3A, GTPBP10, GTPBP8, H2AJ, H2AX, HACL1, HAUS2, HAUS8, HDAC10, HDAC3, HDAC8, HELB, HEMK2, HERC1, HIF1AN, HJURP, HMGN1, HNRNPA1, HNRNPA2B1, HNRNPL, HRAS, HSCB, HUS1, ICMT, IFT140, IFT38, IFT57, IFT81, IL18BP, IL1R1, ING3, ING4, INO80B, INO80E, INTS8, IQCB1, IRF3, IRF7, ITGB1BP1, JMJD6, KAT2A, KCNC4, KCTD13, KCTD2, KDM5C, KIAA0753, KIF15, KIF20A, KIF23, KMT5B, KMT5C, LARP7, LIG1, LIN54, LIN7B, LMBRD1, LONP2, LONRF1, LRP6, LRP8, LRR1, LRRCC1, LRWD1, LSM6, LTO1, LUC7L, MAD2L1, MAGOHB, MAK16, MAP1S, MAP3K4, MAPK8IP3, MARF1, MBD2, MBNL2, MDFIC, MED17, METTL17, METTL22, METTL3, METTL8, MKS1, MLH1, MLST8, MLXIPL, MMS19, MMS22L, MRRF, MSL3, MSRB2, MTA1, MTBP, MTERF4, MTFMT, MTHFS, MTO1, MTRR, MTX2, MUC4, MUS81, MYB, MYOCD, NADK, NAPA, NARS2, NCAPG, NDUFA5, NDUFA7, NDUFAF1, NDUFB8, NDUFS1, NDUFS4, NDUFS7, NEK3, NFS1, NLE1, NMNAT1, NOD1, NOL8, NOP58, NOX4, NR4A2, NSF, NSUN3, NSUN4, NT5M, NUBPL, NUP155, NUP35, NUP42, NUP50, NUP54, NUP62CL, NXF1, OGFOD1, ONECUT1, OTULIN, PABPC4, PALB2, PAM16, PANK2, PANK4, PARD3B, PARP16, PAXIP1, PBK, PCBD2, PCCB, PCLO, PCNP, PDCD11, PDIA5, PEDS1, PHF1, PHF21A, PIAS1, PIAS2, PIGB, PIGF, PIGH, PIGX, PKP4, POLA2, POLD4, POLG2, POLI, POLM, POLR1A, POLR2G, POLR2I, POT1, PPAT, PPIA, PPIE, PPOX, PPP1R13B, PPP2R5C, PRDM13, PRDM6, PRKAB1, PRKAR1A, PRKRA, PRMT1, PRMT3, PRMT7, PRP4K, PRPF39, PSMD9, PSMG1, PSPC1, PTCD2, PTPRK, PUM2, PUS7, QDPR, QKI, RAB17, RAB5A, RABGEF1, RAD1, RAD23A, RAD51, RAD51D, RAD54B, RAE1, RANBP17, RBCK1, RBM38, RBM39, RBM41, RBM4B, RBMX, RECQL4, REV1, REV3L, RFTN1, RHBG, RHEB, RHOT1, RINT1, RNASEH1, RNASEK, RNF121, RNF149, RNF170, RNF216, RNF8, RNMT, RPAIN, RPF2, RPL13, RPL3, RPLP0, RPS25, RPS6KA4, RPS6KA5, RRP8, RUVBL2, SARNP, SART3, SCAMP5, SCO1, SDAD1, SEC24C, SEC63, SENP2, SENP6, SERINC4, SETD3, SETD6, SF3B3, SFPQ, SFSWAP, SHARPIN, SHMT2, SIRT3, SIX4, SKA2, SKA3, SKIC8, SKP1, SLC15A4, SLC25A17, SLC25A36, SLC25A4, SLC29A2, SLC2A3, SLC2A4, SLC35B1, SLC38A2, SLC38A9, SLC66A1, SLC6A6, SLC7A6, SLC7A9, SLF1, SMAD4, SMARCD3, SMARCE1, SMC1A, SMC6, SMN1, SMO, SMURF2, SNF8, SNRNP27, SNRPA1, SNRPD3, SOAT2, SPOPL, SRCAP, SREK1, SRPRB, SRSF2, SRSF3, SRSF6, SRSF7, STAM, STAT2, STK11, STK36, STRAP, SUGP1, SUGP2, TADA2A, TAF1C, TAF1D, TAF2, TAF4B, TARBP2, TARS1, TARS3, TBC1D20, TBC1D5, TBL2, TBL3, TCF3, TCIRG1, TEP1, TESC, TEX14, TFPT, TGFB1I1, TGFBR1, TGS1, THAP9, THEM4, THG1L, THUMPD2, TIMM8B, TIMMDC1, TLK1, TMEM126B, TMEM250, TMEM33, TMEM67, TMEM70, TMF1, TOP3B, TPRA1, TRA2A, TRA2B, TRAPPC1, TRAPPC2L, TRAPPC4, TRAPPC6B, TRIM23, TRMT61B, TRNT1, TRPC4, TRPM4, TSEN15, TSLIG1, TSPAN5, TTC19, TTC23L, TTC7A, TUBE1, TUBGCP4, TULP3, TUSC2, TXNL4A, TYW5, UBA5, UBE2B, UBE2D3, UBE2E2, UBE2F, UBE2J2, UBE2K, UBE2V2, UBE2W, UBL4A, UBXN4, UIMC1, USP3, USP30, USP46, USP53, VPS41, VTI1B, WDPCP, WDR48, WDR55, WDR62, XPA, XPO5, XRN1, YTHDC2, ZBTB49, ZCCHC4, ZDHHC14, ZDHHC17, ZDHHC23, ZDHHC7, ZFC3H1, ZNF738, ZNF830, ZPR1, ZW10, ZWINT

Column: 42003_2019_391_MOESM12_ESM.xlsx-NMD_upreg_transcript_pathways-gene_name
Caption: the BP significantly affected in high concentrations of drugs (Supplementary Fig. 10, Supplementary Data **9**)  Supplementary Data 9
Genes (1262): AARSD1, AASDHPPT, AATF, ABCB6, ABCD4, ABCF1, ABLIM1, ACACA, ACAD9, ACADM, ACADVL, ACER3, ACOT8, ACOX1, ACP1, ACSF3, ACTG1, ACY1, ADA, ADAM15, ADAM9, ADAMTS17, ADCY9, ADPGK, AFMID, AGAP3, AGBL5, AGK, AK1, AK2, AKAP1, AKAP10, AKAP8, AKAP8L, AKR7A2, AKT2, ALDH3A1, ALDH3A2, ALDH7A1, ALG12, ALG2, ALG3, ALG9, ALKBH1, ALKBH4, AMD1, ANKFY1, ANKRD27, ANKRD28, ANXA5, AP2A2, AP2B1, AP3S1, AP3S2, APEH, APEX1, APOBEC3C, APOO, APPBP2, APRT, APTX, AQR, ARF4, ARFIP2, ARFRP1, ARHGDIA, ARIH2, ARL6IP1, ARPC4, ARSJ, ASB1, ASB13, ASCC1, ASF1B, ASNS, ASPHD1, ASPSCR1, ASRGL1, ATF2, ATG10, ATG12, ATG13, ATG4B, ATG4D, ATG9A, ATL2, ATP2C1, ATP5F1A, ATP5MC2, ATP5PO, ATP6V0B, ATP6V0D1, ATP6V1D, ATP6V1H, ATPAF2, ATR, ATXN2L, ATXN3, AUP1, AURKB, B2M, B4GALT4, BABAM1, BAG1, BANP, BARD1, BCAP29, BCAS3, BCKDK, BCL2L12, BCL2L13, BCL7B, BCLAF1, BDH2, BECN1, BICD1, BIRC5, BMP1, BPNT2, BRAT1, BRD4, BRD8, BRD9, BRPF3, BTBD1, BTBD7, BTG2, BUD23, BUD31, BYSL, CABLES1, CAPN7, CAPRIN2, CAPZA2, CARM1, CARS1, CARS2, CBLL1, CBR4, CCDC88C, CCDC91, CCNB1IP1, CCNC, CCNDBP1, CCNE2, CCNF, CCNL2, CCNO, CCNT1, CCNT2, CCPG1, CCT2, CCT3, CCT5, CCT7, CD320, CD44, CD55, CD59, CD63, CDC14B, CDC27, CDH13, CDIPT, CDK10, CDK2, CDK4, CDK7, CENPH, CENPN, CENPT, CENPV, CEP192, CEP20, CEP41, CEP76, CEP85, CES2, CHCHD10, CHCHD5, CHMP7, CHORDC1, CHPT1, CHTF18, CHTF8, CIAO2A, CIAO2B, CINP, CIRBP, CISD2, CKB, CLASRP, CLK1, CLK3, CLNS1A, CLPX, CMAS, CMPK1, CNOT2, CNOT7, CNOT9, COA8, COMT, COPS3, COPS5, COPS6, COPS7A, COPS7B, COPS8, COPZ2, COQ2, COQ6, COQ7, COX11, COX17, COX18, COX4I1, COX6C, CPLANE1, CPNE7, CPSF2, CPSF7, CRAT, CRKL, CRYZL1, CS, CSNK1D, CSNK1E, CSTF3, CTDNEP1, CTNNA1, CTSA, CUL5, CUTC, CYFIP2, CYP20A1, DBF4, DBF4B, DCAF11, DCAF17, DCK, DCLK2, DCTD, DCTN1, DCTN2, DCTN4, DCTN5, DCUN1D1, DCUN1D2, DCUN1D5, DDR1, DDX11, DDX19A, DDX39A, DDX41, DDX42, DDX46, DDX49, DDX5, DDX50, DDX52, DDX54, DDX55, DDX56, DECR1, DEK, DERA, DERL2, DFFB, DHPS, DHRS7B, DHX33, DHX35, DHX8, DIABLO, DIMT1, DKC1, DLG1, DLST, DMPK, DMTF1, DNAJA2, DNAJA4, DNAJC2, DNAJC24, DNAJC5, DNAJC7, DNMT1, DPAGT1, DPH2, DPP7, DPY19L4, DRC4, DTYMK, DUS1L, DUS3L, DUS4L, DUSP12, DUSP22, E2F4, E2F6, EAPP, EARS2, ECI2, EEF1B2, EEF1D, EEF2KMT, EFTUD2, EIF2A, EIF2B4, EIF3E, EIF3J, EIF3L, EIF3M, EIF4A1, EIF4A2, EIF4B, EIF4G1, EIF6, ELAPOR1, ELOVL6, ELP2, EMD, EME1, EME2, EML1, ENDOV, ENO3, ENOPH1, ENY2, EPS8, ERAL1, ERGIC2, ERRFI1, ESCO1, ESRP2, ESS2, ETFA, ETHE1, EXOC5, EXOSC8, EXOSC9, FAAP20, FAAP24, FAM76B, FAM86B1, FANCA, FASN, FASTKD3, FBL, FBLN1, FBLN5, FBN1, FBXL2, FBXO31, FBXO4, FBXO7, FBXW11, FCF1, FDFT1, FDXR, FECH, FEZ2, FIS1, FKBP14, FKBP3, FKBP7, FLNA, FN3KRP, FNTA, FTH1, FUNDC2, FURIN, FUS, FUT8, FUZ, FYRD1, FYTTD1, FZD6, G3BP1, G6PC3, GABARAP, GABARAPL1, GADD45B, GAK, GALK2, GALNT1, GALNT13, GALT, GANAB, GATAD2A, GCAT, GCSH, GDA, GDAP1, GDE1, GEMIN2, GFUS, GGCT, GLMN, GLS, GLT8D1, GLYR1, GMPR2, GNB5, GNL3, GOLM1, GOLT1B, GORASP1, GPS1, GRK3, GRK6, GSK3A, GSTT1, GTF2A1, GTF2H3, GTF3A, GTPBP10, GTPBP8, GUSB, H2AC6, H2AJ, H2AX, H2BC15, HACL1, HAT1, HAUS1, HAUS2, HAUS5, HAUS8, HAX1, HDAC3, HDAC8, HEG1, HEMK2, HEXA, HIBADH, HIKESHI, HINT1, HJURP, HMBOX1, HMGN1, HMGXB4, HNRNPA1, HNRNPD, HNRNPH1, HNRNPK, HNRNPL, HPS4, HRAS, HS3ST3B1, HSCB, HSP90AA1, HSP90B1, HSPA9, HUS1, HYOU1, IAH1, ICE2, IDH3A, IDS, IFITM3, IFT38, IFT57, ILF3, ILK, IMP4, IMPA1, IMPDH1, ING3, INO80B, INO80E, INTS11, INTS8, IP6K2, IPO7, IQCB1, IQGAP2, IRAK4, IREB2, IRF3, IST1, ISYNA1, ITGA3, ITGB1, ITGB3BP, JMJD6, KARS1, KAT2A, KCNN4, KCTD13, KCTD2, KDM3B, KDM5C, KIF20A, KIF22, KIF23, KLHL18, KLHL2, KLK8, KMT5A, KMT5B, KPNA2, LAMA5, LAMP2, LARP4B, LARP7, LAS1L, LATS1, LCMT1, LDHA, LEMD2, LGALS1, LIG1, LIN54, LITAF, LLGL2, LMBRD1, LONP2, LONRF1, LPCAT3, LPCAT4, LRP6, LRP8, LRPAP1, LRR1, LRWD1, LSM4, LSM6, LTA4H, LTBR, LUC7L, LUC7L3, LZTFL1, M6PR, MAEA, MAGOHB, MAK16, MAN1B1, MAN2A2, MANF, MAP1LC3B, MAP1S, MAP2K3, MAP4K2, MAPK3, MAX, MBD2, MBNL2, MCCC2, MCM4, MCRS1, MDM2, MED1, MED17, MESD, METAP1, METTL1, METTL17, METTL22, METTL2B, METTL3, METTL8, MGAT4B, MGAT5B, MIGA2, MIS18BP1, MKRN3, MKS1, MLF1, MLH1, MLH3, MLST8, MMAB, MMS22L, MPDU1, MPP3, MRM3, MRPL10, MRPL11, MRPL13, MRPL21, MRPL22, MRPL23, MRPL32, MRPL45, MRPL48, MRPS11, MRPS14, MRPS25, MRPS28, MRPS35, MRPS5, MRPS7, MRRF, MSH5, MSH6, MSL3, MSRB2, MTA1, MTA3, MTAP, MTDH, MTERF4, MTFMT, MTFR1, MTHFS, MTMR14, MTMR4, MTO1, MTRR, MTX1, MTX2, MUS81, MVK, MYOCD, NAA25, NACA, NADK, NADSYN1, NAE1, NAP1L1, NAP1L4, NAPA, NARS2, NASP, NCAPH2, NCBP1, NCBP3, NCEH1, NDE1, NDUFA11, NDUFA13, NDUFA3, NDUFA5, NDUFA7, NDUFAF1, NDUFB4, NDUFB5, NDUFS1, NDUFS4, NDUFS7, NDUFS8, NDUFV1, NEDD8, NEK4, NFS1, NHERF1, NIT2, NKIRAS2, NKTR, NLE1, NME1, NME4, NME7, NMNAT1, NMRAL1, NMT1, NOB1, NOD1, NOL8, NOP16, NOP58, NPRL2, NPRL3, NRG4, NSD2, NSFL1C, NSMCE2, NSRP1, NSUN2, NSUN4, NT5C, NT5C2, NT5DC1, NT5M, NUBP2, NUDT5, NUMA1, NUP107, NUP155, NUP35, NUP42, NUP50, NUP54, NUP58, NUP62CL, NUP85, NXF1, OAZ1, OGFOD1, OSBP, OTULIN, OXNAD1, OXSM, P2RX4, P2RX5, P4HB, PABPC1, PABPC4, PALB2, PAM16, PANK2, PANK4, PAPOLG, PAQR3, PAXIP1, PBK, PCBP2, PCCB, PCMT1, PCNP, PCYT1A, PDCD11, PDCD2, PDCD5, PDCD6IP, PDE8A, PDHB, PDIA3, PDIA5, PDSS1, PEDS1, PEMT, PES1, PEX19, PFDN4, PFDN5, PFN2, PGAP2, PGM3, PGP, PGS1, PIAS1, PIAS2, PICALM, PIDD1, PIGB, PIGF, PIGH, PIGK, PIGS, PIGT, PIGX, PIH1D1, PIK3C2A, PIK3R2, PIP4P2, PKD1, PKP4, PLEKHM1, PLK1, PLOD2, PLOD3, PLSCR1, PLXND1, PMM2, PMPCB, PNPO, PNPT1, POC1B, POLD1, POLD4, POLG2, POLR1A, POLR1B, POLR2C, POLR2E, POLR2F, POLR2G, POLR2I, POLR2L, POLR3E, POLR3H, POLRMT, POMZP3, PON2, POP4, POT1, PPA1, PPA2, PPAT, PPIA, PPID, PPIE, PPM1A, PPM1D, PPOX, PPP1R2, PPP2R1A, PPP2R5C, PPP2R5D, PPP3CA, PPP4R1, PPP5C, PRDM13, PRDM6, PRELID1, PRKAB1, PRKAG1, PRKAR1A, PRKCSH, PRKRA, PRMT1, PRMT3, PRMT5, PRMT7, PRORP, PRP4K, PRPF39, PRPSAP2, PRR5, PSMA1, PSMA2, PSMA3, PSMA6, PSMB3, PSMB5, PSMC3, PSMC5, PSMC6, PSMD1, PSMD13, PSMD2, PSMD9, PSME3, PSMG1, PSPC1, PSPH, PTCD2, PTDSS1, PTGR1, PTK7, PTPN2, PTPRK, PTS, PUM2, PUS7, PVR, PXN, PYROXD1, QDPR, QKI, QPCTL, RAB17, RAB28, RAB2A, RAB31, RAB34, RAB5A, RAB8B, RABGEF1, RACK1, RAD1, RAD23A, RAD51, RAD51AP1, RAD51C, RAD54B, RAD9A, RAE1, RAET1G, RALA, RBBP4, RBCK1, RBM28, RBM38, RBM39, RBM41, RBM4B, RBM5, RBM6, RBM7, RBMX, RBPJ, RBPMS, RCE1, RCHY1, RDH11, RDH13, RDX, RECQL4, REV1, REXO1, REXO2, RFC1, RFC2, RFTN1, RHBDD2, RHBDD3, RHEB, RHOT1, RHOT2, RIDA, RINT1, RIPK2, RNASEH1, RNASEH2C, RNASEK, RNF10, RNF121, RNF126, RNF13, RNF141, RNF149, RNF181, RNF212, RNF217, RNF25, RNF40, RNF8, RNMT, RPAIN, RPF2, RPL13A, RPL14, RPL21, RPL22L1, RPL27, RPL27A, RPL29, RPL3, RPL30, RPL35, RPL36A, RPL8, RPLP0, RPN2, RPS14, RPS15A, RPS25, RPS3, RPS3A, RPS6KA4, RPS6KB1, RPS6KB2, RPS9, RRM1, RRP1, RRP7A, RRP8, RSAD1, RSL1D1, RTRAF, RYK, SACM1L, SAE1, SAFB, SARNP, SARS2, SART3, SAT2, SCAMP2, SCLY, SCO1, SDAD1, SDF2, SDHA, SDHAF2, SDHC, SEC11A, SEC11C, SEC22A, SEC24C, SEC31A, SEC61A2, SEC63, SELENOK, SELENOT, SENP2, SENP6, SETD2, SETD3, SETMAR, SF1, SF3B3, SFPQ, SFSWAP, SFXN1, SFXN2, SGCB, SGSH, SH3BP5, SHARPIN, SHKBP1, SHMT2, SIRT3, SIRT5, SKA2, SKA3, SKIC8, SKP1, SKP2, SLC15A4, SLC20A1, SLC20A2, SLC22A5, SLC25A13, SLC25A17, SLC25A3, SLC25A30, SLC25A32, SLC25A36, SLC25A37, SLC25A4, SLC25A40, SLC29A2, SLC2A3, SLC35B1, SLC38A2, SLC38A9, SLC44A2, SLC5A6, SLC66A1, SLC6A6, SLC75A1, SLC7A11, SLC7A6, SLCO4A1, SLIRP, SMAD4, SMAD6, SMARCE1, SMC1A, SMC4, SMG7, SMURF2, SMYD5, SNAPC5, SNF8, SNRNP27, SNRNP70, SNRPA1, SNRPD3, SNX15, SNX17, SNX27, SNX7, SON, SORD, SPG21, SPOPL, SQSTM1, SRCAP, SREBF1, SREK1, SRI, SRM, SRPRB, SRRM2, SRRT, SRSF1, SRSF10, SRSF2, SRSF3, SRSF4, SRSF5, SRSF6, SRSF7, SSR2, ST13, ST3GAL6, STARD5, STAT1, STAT2, STK11, STK32C, STK36, STK38L, STOML2, STRAP, STX10, STX16, STX18, STX8, STYXL1, SUCLG1, SUGP1, SUGP2, SULT1A1, SULT4A1, SUMF2, SUPT16H, SUPT3H, SUPT4H1, TAB2, TADA2A, TAF1C, TAF1D, TAF2, TAF4B, TALDO1, TARBP2, TARDBP, TARS1, TARS3, TATDN1, TBC1D1, TBC1D15, TBC1D17, TBC1D20, TBC1D22A, TBC1D25, TBC1D5, TBL2, TBL3, TCF3, TCIRG1, TCP1, TCTN2, TECR, TERF2, TESC, TFAP4, TGFB1I1, TGFBR1, TGS1, THEM4, THG1L, THUMPD2, THY1, TIA1, TIMM44, TIMM8B, TIMMDC1, TIRAP, TKT, TLK1, TLL1, TMCO6, TMED10, TMED3, TMEM126B, TMEM131L, TMEM201, TMEM208, TMEM250, TMEM33, TMEM39A, TMEM39B, TMEM43, TMEM70, TMF1, TNFRSF12A, TNK1, TNPO2, TNRC6A, TOMM40, TOP2B, TOP3A, TOP3B, TOP6BL, TPM1, TPRA1, TRA2A, TRA2B, TRAP1, TRAPPC1, TRAPPC2L, TRAPPC4, TRAPPC6B, TRIP4, TRIP6, TRIT1, TRMT1, TRMT61B, TRMU, TRNT1, TRPC1, TSEN15, TSEN2, TSEN54, TSLIG1, TSPAN5, TSPYL2, TSR1, TTC19, TTC7A, TTC9C, TUBA1B, TUBE1, TUBGCP4, TUFM, TULP3, TWF1, TWIST1, TXNDC11, TXNDC9, TXNL4A, TYW5, U2AF1L4, U2AF2, UBA2, UBA5, UBE2B, UBE2D3, UBE2D4, UBE2E2, UBE2F, UBE2G1, UBE2G2, UBE2J2, UBE2K, UBE2V1, UBE2V2, UBE2W, UBE2Z, UBL4A, UBN1, UBP1, UBXN4, UGP2, UIMC1, UMPS, UNG, UNK, UPP1, UQCRB, UQCRC1, UQCRC2, USP10, USP3, USP39, USP46, USP53, USP7, UTP18, VAPB, VDR, VIM, VIRMA, VPS25, VPS26A, VPS41, VTI1B, WAC, WASHC3, WDR55, WDR75, WEE1, WIPI1, XPA, XPNPEP3, XPO1, XPO5, XPO6, XYLT2, YIPF1, YWHAE, YWHAH, ZCCHC4, ZDHHC17, ZDHHC23, ZDHHC3, ZDHHC7, ZFC3H1, ZMAT2, ZNF830, ZPR1, ZSWIM7, ZW10, ZWINT

Column: 42003_2019_391_MOESM12_ESM.xlsx-gene_upreg_pathways-gene_name
Caption: the BP significantly affected in high concentrations of drugs (Supplementary Fig. 10, Supplementary Data **9**)  Supplementary Data 9
Genes (897): AARS1, ABCA7, ABHD6, ABL2, ABRAXAS2, ACTA2, ACVR2B, AEN, AFF4, AGA, AGER, AGRN, AHI1, AHR, AKAP13, AKAP7, AKNA, AKR1E2, ALKBH1, ALKBH3, ALKBH8, AMFR, AMH, ANG, ANKRD11, ARC, ARF6, ARHGAP21, ARHGEF17, ARHGEF3, ARID4A, ARID4B, ARID5A, ASB7, ASCC2, ASNS, ASXL1, ATF2, ATF3, ATF4, ATF7IP, ATG13, ATRX, ATXN7, AVPI1, AXIN1, BACH1, BACH2, BAG3, BAMBI, BARD1, BBC3, BCAS3, BCL2L11, BCL9, BCOR, BCR, BEND6, BHLHA15, BHLHE40, BRCA2, BRMS1L, BRPF1, BRPF3, BTG1, BTN3A1, BTN3A2, C1QTNF3, C3orf38, C6orf120, CAB39L, CACNA1B, CACNB1, CACNB4, CAMK4, CAMTA2, CARMIL2, CASP2, CASP8AP2, CATSPER2, CATSPER3, CBARP, CBFA2T2, CBLL1, CBX4, CBX8, CCDC62, CCDC85B, CCDC88C, CCNB1IP1, CCNB3, CCNO, CCNQ, CCNT2, CDC14A, CDCA2, CDK10, CDK3, CDK5R1, CDT1, CDX2, CEBPB, CEBPG, CENPV, CEP72, CETN2, CFDP1, CHAC1, CHD1L, CHD2, CHFR, CHMP1B, CHST11, CHST3, CHSY1, CHTF18, CITED2, CITED4, CKS1B, CLCN6, CLIC2, CLK1, CLK4, CLN8, CLP1, CNOT12, CNTF, COBL, COL27A1, CORO1A, CPAP, CPEB3, CPNE1, CREB1, CREB3L2, CREB5, CREBZF, CROCC, CRTC2, CSKMT, CSNK1G1, CSNK2B, CSRNP1, CTDSPL2, CTH, CUL9, DAB1, DAPK1, DBF4, DBF4B, DCAF17, DCAF4, DCLRE1B, DCLRE1C, DCUN1D2, DCUN1D3, DDIT3, DDIT4, DEDD2, DERL3, DHCR24, DHCR7, DHRS2, DLG4, DMPK, DMTF1, DNAAF11, DNAJA4, DNAJB1, DNAJB11, DNAJB4, DNAJB9, DNAJC1, DNAJC27, DNAJC3, DTL, DUSP22, DYRK1A, DYRK1B, DYRK2, DYRK3, E2F1, E2F2, E2F6, E2F8, EAPP, EBP, EDEM1, EDEM2, EGR1, EID1, EID2, EID3, EIF2AK3, EIF2B2, EIF4A2, ELF2, ENC1, ENTR1, EOMES, EP300, EPC1, EPHA2, EPM2AIP1, ERBB3, ERBB4, ERCC4, ERN1, ERO1B, ERP44, ERRFI1, ETV1, ETV3, ETV4, ETV5, EXOSC6, EYA1, FADD, FAM76A, FAM76B, FAM86B1, FAM86B2, FANCF, FAS, FBXL12, FBXL14, FBXL2, FBXL8, FBXO10, FBXO25, FBXO45, FBXO5, FBXO9, FBXW7, FDXACB1, FEM1A, FEM1B, FEM1C, FHIT, FKBP11, FKBP7, FLCN, FLVCR1, FOSB, FOSL1, FOXD4, FOXF1, FOXK1, FOXK2, FOXL2, FOXN3, FOXO1, FOXO3, FOXP2, FRS2, FYRD1, FZD1, FZD5, FZD8, G0S2, GADD45A, GADD45GIP1, GATA6, GBX2, GDF15, GIGYF1, GIN1, GJB3, GJB5, GLIS3, GMEB1, GNAL, GNB3, GNGT1, GNRH1, GOLPH3L, GPC3, GPHRB, GPR75, GPRASP3, GRPEL2, GSDMB, GTSE1, GUCA1B, GUCY1A1, GZF1, H1-2, H1-4, H2AC12, H2AC17, H2AC25, H2AC8, H2AJ, H2AX, H2BC13, H2BC15, H2BC17, H2BC5, H3C10, H4C8, HASPIN, HAUS2, HBP1, HCFC2, HDAC10, HECA, HECTD2, HELB, HERPUD1, HEXIM2, HIC2, HINFP, HIPK3, HIVEP1, HIVEP2, HIVEP3, HJURP, HMGCS1, HMOX1, HOOK1, HOXB3, HOXC6, HRH1, HSCB, HSD11B2, HSF4, HSP90B1, HSPA5, HTT, HUS1, ICA1, IFIT1, IFIT2, IFIT3, IGF1R, IKZF4, IL15, IL18BP, IL36R, IL4R, IL6ST, IMP3, IMPA2, ING1, ING4, INO80D, INSIG1, IRF2BPL, IRF7, IRF9, IRX4, ISG20, ISYNA1, ITGA2, ITGB5, ITPKC, IVNS1ABP, JDP2, JMJD1C, JMJD6, JMY, KAT6A, KCNAB2, KCNAB3, KCNC4, KCNG1, KCNK13, KCNK2, KCNK5, KCNQ1, KCTD13, KDM4C, KDM6A, KDM6B, KIAA0753, KIAA1958, KIZ, KLF10, KLF11, KLF4, KLHL15, KLHL21, KLHL24, KLHL25, KLHL36, KMT5A, L3MBTL1, LARP1B, LATS1, LATS2, LCMT2, LCOR, LDLR, LPAR1, LPCAT4, LPIN1, LRRC8A, LTB4R2, MACROD2, MAD1L1, MAD2L1BP, MAFF, MAML2, MAMLD1, MANF, MAP1S, MAP2K1, MAP2K5, MAP3K10, MAPK15, MAPK7, MAPK8IP3, MAST1, MASTL, MBD4, MBOAT7, MBTPS1, MCF2L, MCM9, MDC1, MDM2, MDM4, MECP2, MED12L, MED26, MED30, MED31, MED7, MEF2A, MEF2B, MERTK, METTL22, METTL25B, MEX3C, MEX3D, MGAT2, MGP, MID1IP1, MITF, MKI67, MKRN1, MKRN3, MLH1, MLKL, MLLT3, MNS1, MOCS3, MOK, MRM3, MSH3, MSL2, MSMO1, MTF1, MTMR3, MTRR, MVD, MVK, MXD1, MXI1, MYB, MYC, MYSM1, MZF1, N4BP1, N4BP2L2, NAA16, NAA60, NAB2, NAIF1, NAP1L5, NCK1, NCK2, NEDD4L, NEDD9, NEIL1, NEK11, NEURL2, NF1, NFATC1, NFATC2, NFIL3, NFKBID, NHERF1, NLRP1, NME6, NOD1, NOD2, NPC1, NPHP3, NPM2, NPR2, NR0B1, NR1D1, NR1D2, NR1H3, NR4A1, NR6A1, NRARP, NRBF2, NRG4, NRIP1, NSDHL, NSMCE3, NT5M, NUP62, NUPR1, ONECUT2, ONECUT3, OPN3, OSGIN1, OSR2, OTUD1, OTUD3, P2RY11, PABPC1L, PARD6B, PBX3, PBX4, PBXIP1, PCGF1, PCGF6, PCMTD1, PCSK6, PCSK9, PDE2A, PDK1, PEDS1, PELO, PER1, PER2, PGF, PGM3, PGS1, PHC3, PHF14, PHLDA1, PHLDA3, PIH1D1, PIM1, PIMREG, PITX2, PKD1, PLA2G6, PLCL1, PLCL2, PLEKHF1, PLK3, PLPP3, PLXNA2, PMAIP1, PML, PMS2, PNMA1, POFUT3, POLM, POLR1G, POLR1H, POLR2J2, POM121C, POMT2, POMZP3, POU2F1, PPARGC1B, PPIP5K1, PPM1D, PPP1R12B, PPP1R13B, PPP1R15A, PPP3CC, PPRC1, PRAG1, PRDM13, PRDM15, PRDM2, PRDM4, PRDM5, PRDM6, PRKAB1, PRKCH, PRKRIP1, PRMT6, PRMT9, PRR5, PRUNE2, PSMA1, PSMA2, PSPC1, PTBP2, PTCH1, PTGS2, PTK2B, PTPRH, PTRH2, PXK, RAB30, RAB40B, RAB4A, RABGEF1, RAD51B, RAD9A, RASL11A, RB1CC1, RBAK, RBBP6, RBM15, RBM4B, RBM8A, RBMX, RCBTB1, RCOR3, REC8, RERE, REST, REV1, RFX2, RFX7, RGMB, RGS20, RIOX1, RLF, RNF103, RNF122, RNF126, RNF139, RNF168, RNF207, RNF217, RNF25, RNF43, RNF44, RNF8, ROGDI, RPRD2, RRAGB, RRS1, RUNX1, SAP30BP, SAP30L, SARM1, SDCCAG8, SDF2L1, SEC61A2, SEC63, SERTAD1, SESN1, SESN2, SETD1A, SETD1B, SETD4, SETMAR, SETX, SFI1, SFN, SH2B1, SH2B3, SHARPIN, SHPK, SIAH1, SIAH2, SIM2, SIN3A, SIX1, SIX2, SIX4, SIX5, SKI, SKIC8, SKIL, SLC1A3, SLC1A4, SLC30A1, SLC37A4, SLC5A3, SLC6A9, SLC9B2, SLPI, SLTM, SLX4, SMAD3, SMAD6, SMAP1, SMPD1, SMPD2, SNRK, SNX18, SNX33, SOCS6, SOX15, SOX7, SOX9, SP4, SPEF2, SPEN, SPNS2, SPOCK3, SPRED2, SPRY2, SPSB1, SPSB3, SQLE, SRPRB, SRSF2, SRSF3, SRSF6, SS18L1, SSH1, ST3GAL1, ST6GALNAC4, ST6GALNAC6, STARD13, STARD9, STC2, STIM1, STK3, STK40, STN1, STON2, STOX2, STX5, SUPT3H, SURF4, SUSD6, SUV39H1, SYVN1, TAB3, TADA2B, TAF1D, TAF4, TAF4B, TAF7, TASP1, TATDN2, TBCC, TBX15, TCEA2, TCF20, TCFL5, TDRKH, TEF, TENT2, TESK1, TESK2, TET2, TFAP4, TFE3, TFEB, TFPT, TGFA, TGFB2, TGFBR2, TGIF1, TGM1, THAP9, THRAP3, THUMPD2, TIAM1, TIAM2, TICAM1, TIPARP, TJAP1, TLR3, TMC8, TMEM131L, TMEM203, TMEM39A, TMEM39B, TMEM79, TNFRSF10A, TNFRSF10C, TNRC6A, TNRC6B, TOB2, TOPORS, TOR1A, TP53, TRAF6, TRAIP, TRAK1, TREX1, TRIB3, TRIM11, TRIM13, TRIM2, TRIM25, TRIM26, TRIM27, TRIM35, TRIM36, TRIM5, TRIM52, TRIM8, TRIML2, TRIO, TRIP4, TRMO, TRNP1, TRPC1, TRPM4, TSC22D3, TSEN2, TSEN54, TSHZ1, TSPYL1, TSPYL2, TTBK2, TTF1, TTF2, TTLL11, TUBE1, TULP4, TXNDC11, TXNIP, UBE2D2, UBE2O, UBOX5, UBQLN2, UHRF2, UIMC1, ULK1, UPP1, URGCP, USP21, USP3, USP31, USP35, USP36, USP39, USP6NL, USP8, UTP3, UVRAG, VAMP4, VEGFA, VLDLR, WDSUB1, WFS1, WNK4, WWOX, XBP1, YAF2, YOD1, YTHDF2, YY1AP1, ZBED4, ZBTB24, ZBTB35, ZBTB38, ZBTB49, ZDHHC9, ZEB1, ZFAND2A, ZFHX3, ZFP36L2, ZFPM1, ZGLP1, ZHX2, ZIC2, ZKSCAN2, ZMYM2, ZMYM5, ZNF136, ZNF16, ZNF160, ZNF202, ZNF205, ZNF212, ZNF219, ZNF254, ZNF274, ZNF282, ZNF292, ZNF296, ZNF350, ZNF354B, ZNF367, ZNF385B, ZNF398, ZNF420, ZNF431, ZNF45, ZNF451, ZNF462, ZNF473, ZNF496, ZNF613, ZNF675, ZNF710, ZNF746, ZNF8, ZNF821, ZNF830, ZNRF3, ZP3, ZSCAN29, ZSCAN5A, ZSWIM9, ZXDA
